Source: Rummagene, which extracts columns of genes from supplementary tables. Genes are given as human symbols even where the study used another organism, and not in the table's order.

Genes (6): IL17A, GAPDH, IL10, IL6, IL22, IL22RA2
Column: IDRD_A_2726654_SM3086.docx-0-Gene

Paper: PMC13644427
